Paper: PMC10360309 (part 2 of 2)
Gene lists read by software from the paper's tables and supplementary files (Rummagene). Names were converted to human gene symbols, whatever the organism studied; row order is not kept.

Column: 13073_2023_1208_MOESM2_ESM.xlsx-Table_S7-Unnamed_9
Genes (764): ABCA8 ABO ACSM4 ACSM5 ACTBL2 ACY3 ADAM29 ADAMTS16 ADAMTS8 ADARB2 ADCY2 ADCYAP1 ADGRF4 ADGRF5 AFF2 AKR1C3 AKR1E2 ALDH1L1 ALOX12B ALPG ALPP AMTN ANKRD1 ANKRD30A ANKRD30B ANO9 ANOS1 ANXA1 APLNR APOBEC3A APOBEC3B APOBEC3H APOD APOE APOL6 ARC ARHGAP23 ARHGEF35 ARHGEF5 ARL14 ARMCX1 ARSD ARSI ARSL ART3 ASB9 ASIC2 ASPA ATP10A AVPR1A B3GALT5 BCAN BHLHE22 BNIP5 BRINP2 BSPH1 BTBD17 BTBD19 BTC BTG4 C19orf18 C1RL C1orf210 C2CD2 C5orf46 C6orf132 CA10 CACNG2 CACNG6 CAPN6 CARD11 CARD16 CASP4 CAVIN2 CAVIN3 CCDC152 CCDC169 CCDC169-SOHLH2 CCK CCKAR CCKBR CCL2 CCL20 CCL4 CCL7 CCL8 CCN2 CCN3 CCNA1 CCR4 CD24 CD300C CD300E CD300LB CD300LD CD44 CD69 CD79A CDC42BPG CDC42EP5 CDC50B CDCP1 CDH11 CDH6 CDH7 CDH8 CDKN1A CDKN2B CDSN CEACAM20 CELA2B CENPVL1 CENPVL2 CENPVL3 CFAP91 CFC1B CFI CGA CHP2 CHRDL1 CILP CIMIP7 CLCA2 CLCN4 CLDN1 CLDN3 CLDN7 CLEC2L CLEC9A CLU CMPK2 CNKSR2 CNN1 CNTN4 CNTN5 CNTNAP2 COL12A1 COL21A1 COL22A1 COL2A1 COL5A3 CPA4 CPA5 CPQ CPXM1 CRABP1 CRB3 CSRP1 CTAGE15 CTAGE4 CTAGE8 CTAGE9 CTNND2 CTSZ CUZD1 CX3CL1 CXCL10 CXCL11 CYBA CYP11A1 CYP4F11 CYP4F3 CYP7B1 CYSLTR2 DACT2 DCC DCDC2 DCX DDI1 DDX60L DHRS2 DMP1 DMRT1 DMRT2 DMRTA1 DNAH17 DNAI2 DNER DPP10 DPY19L2 DPYD DRAXIN DSEL DSPP DTX4 DUSP6 DUX4 DUXA ECE2 ECHDC3 EDA2R EDIL3 EGR3 ELSPBP1 ENAM EPCAM EPM2AIP1 EPPK1 EPYC ERAP2 ERBB4 ERICH3 ERVV-1 ERVV-2 ESRP1 ETV5 ETV7 EXOC3L2 FADS6 FAM111A FAM111B FAM216B FAM221A FAM9B FAM9C FANCF FAP FBXL7 FBXO39 FBXO47 FCGR1A FCRLA FEZF1 FGF1 FGF21 FLG FLG2 FLRT2 FOLR1 FOSB FRG2 FRG2B FRMPD2 FUT1 GABRB2 GABRE GABRQ GADD45B GADD45G GALR1 GAS2 GBGT1 GDF15 GFRA2 GJA4 GJB1 GLP2R GLYATL1 GLYATL1B GLYATL2 GOLT1A GPR132 GPR15LG GPR173 GPR174 GPR50 GPRC5A GPX6 GRAMD2B GRB7 GREM1 GRIA3 GRIN2A GRM8 GSAP GSDMD GSTT2 GSTT2B GUCY1A2 GZMB H1-1 H2AC1 H2AC8 H2BC1 H2BC10 H2BC14 H2BC8 H3C11 H3C4 H3C8 H3Y1 H4C6 HAPLN4 HCRTR2 HLA-DPB1 HLA-DRB5 HMSD HMX3 HNF1B HNMT HNRNPCL1 HRCT1 HRG HRH1 HRNR HSD17B3 HSPA2 HSPB8 IFI16 IFIH1 IGFN1 IL11 IL18RAP IL20RA IL31RA IL32 INHBE INPP5D IQCN IRF5 IRF6 IRF7 IRS2 ITGAX ITGBL1 KCNA4 KCNH6 KCNK10 KCNK3 KCNN4 KCTD14 KCTD8 KDF1 KHDRBS2 KIAA1210 KL KLF8 KLHDC7A KLHDC7B KLHDC9 KLHL4 KLHL40 KLK10 KLK6 KLK9 KRT15 KRT17 KRT19 KRT6A KRT75 KRT8 KRT80 KRTAP19-5 KRTAP21-2 KRTAP3-2 KRTAP5-1 KRTAP5-2 LAD1 LAMB3 LCE1E LCN2 LCP1 LEFTY2 LGALS1 LGALS3BP LGALS7 LHFPL1 LHFPL4 LILRA5 LILRB2 LINGO2 LIPH LOC100533997 LPA LPAR5 LRATD1 LRG1 LRRC15 LRRC31 LRRC38 LRRC4C LUM LUZP2 LYPD5 MAGEB17 MAGEH1 MAL2 MAP1LC3C MAP2 MAPK13 MARCO MC4R MCHR1 MCTP2 MEOX2 MEP1A MFAP2 MIA MLH1 MMP10 MMP12 MMP13 MMP20 MSMB MUC12 MUC16 MUC19 MUC22 MUC5AC MX1 MXRA5 MYCN MYH7 MYL10 MYO16 MYO18B MYO7A MYOG MYOM3 NALCN NALF1 NCKAP1L NECTIN4 NEFH NETO1 NEURL3 NEUROD4 NGFR NHLH2 NHLRC1 NLGN4X NLRP11 NLRP12 NLRP13 NLRP4 NLRP7 NLRP8 NMUR2 NNMT NPBWR1 NPR1 NPR2 NPY NPY4R NPY4R2 NR1H4 NR2E1 NRG1 NRG3 NRK NRSN1 NTM NTRK3 NXPH2 OAS3 OCIAD2 ONECUT3 OOSP4B OPCML OPN1LW OPN1MW2 OPN5 OR1L6 OR2A1 OR2A42 OR2A7 OR51E2 OR52I1 OSBPL7 OVOL1 P2RY6 P4HTM PADI1 PADI3 PAEP PAK3 PAPLN PARP12 PARP14 PARP9 PCDHA13 PCDHAC1 PCDHAC2 PCDHB11 PCDHB16 PCDHB2 PCDHB5 PCDHGA1 PCDHGA2 PCDHGA3 PDGFD PDYN PEG10 PEG3 PENK PGLYRP4 PGR PHF11 PHLDA2 PHYHIP PIEZO2 PIGR PKP3 PLA1A PLA2G4D PLAAT2 PLEK2 PLP2 PLPP2 PNMA8B POTEG POTEH POU2AF3 POU2F3 POU4F3 PPP1R3C PPP2R2B PRAMEF12 PRAMEF2 PRAMEF8 PRELP PRR23D1 PRSS3 PSG4 PSG5 PSG9 PTCHD4 PTGER4 PTN PTPN6 PTPRH RAB17 RASSF10 RAX RBFOX1 RBP5 RBP7 RFPL4A RFPL4AL1 RFPL4B RGL3 RGS8 RHAG RHOD RINL RIOX1 RNASE11 RPRM RSAD2 S100A16 S100A3 S100A9 S100Z SBK2 SBK3 SCIN SCNN1G SDR16C5 SDR42E1 SEC14L6 SELENOP SEMA5A SERPINA5 SERPINB10 SERPINB11 SERPINB2 SERPINB8 SERPINB9 SERPINE1 SFN SGCA SH3TC1 SHISA9 SHROOM2 SHROOM4 SIGLEC14 SKOR2 SLAMF1 SLAMF7 SLC16A12 SLC16A5 SLC22A3 SLC2A14 SLC2A3 SLC30A2 SLC35D2 SLC36A2 SLC4A1 SLC6A3 SLC6A7 SLC7A4 SLFN11 SLFN12 SLFN12L SLFN13 SLITRK4 SMCO1 SMPX SNX19 SOCS3 SOHLH2 SORCS3 SOST SOWAHB SOX11 SOX3 SP100 SP110 SP140 SP5 SPACA7 SPAG11B SPANXN3 SPANXN5 SPARC SPINK1 SPINT1 SPN SPRY4 ST14 STING1 STMN4 SULT1E1 SYT10 SYT11 SYT4 SYT5 SYT9 SYTL5 TAFA5 TASL TBX10 TBXT TCEAL6 TCEAL7 TCERG1L TCF15 TCIM TCN2 TDRD1 TFPI2 TGFBI TGM3 THBS2 TIE1 TINAGL1 TKTL1 TLR3 TLR4 TLX1 TMBIM1 TMEM244 TMEM26 TMEM273 TMEM40 TMEM61 TMEM82 TMSB4X TNC TNFRSF10A TNFRSF11B TNFRSF9 TNFSF10 TNFSF12 TNFSF15 TNN TRANK1 TRIB2 TRIM22 TRIM34 TRIM43 TRIM43B TRIM48 TRIM49 TRIM49B TRIM49C TRIM49D1 TRIM5 TRIM55 TRIM61 TRIML1 TRIML2 TRPM8 TRPV5 TRPV6 TSBP1 TSPOAP1 TSTD1 TTC6 UBASH3A ULBP1 UNC80 UNC93A USP17L18 USP17L22 USP26 USP29 VCAM1 VCX VCX3B VN1R1 VWA5A VWA7 VWC2 WNT16 WNT6 WNT8A WWC3 XKR7 YPEL4 ZFP3 ZFP82 ZFP92 ZIK1 ZIM2 ZNF135 ZNF154 ZNF208 ZNF229 ZNF253 ZNF256 ZNF257 ZNF285 ZNF329 ZNF331 ZNF334 ZNF347 ZNF415 ZNF417 ZNF418 ZNF43 ZNF439 ZNF486 ZNF491 ZNF525 ZNF528 ZNF530 ZNF534 ZNF541 ZNF544 ZNF558 ZNF560 ZNF578 ZNF582 ZNF600 ZNF606 ZNF610 ZNF625 ZNF667 ZNF671 ZNF677 ZNF682 ZNF69 ZNF705G ZNF718 ZNF723 ZNF726 ZNF730 ZNF737 ZNF772 ZNF776 ZNF80 ZNF808 ZNF813 ZNF836 ZNF85 ZNF860 ZNF878 ZNF880 ZNF90 ZNF91 ZNF93 ZSCAN18 ZSCAN4

Column: 13073_2023_1208_MOESM2_ESM.xlsx-Table_S8-Unnamed_9
Genes (634): ABCA8 ACSM4 ACSM5 ACTBL2 ACY3 ADAM29 ADAMTS16 ADAMTS8 ADCY2 ADGRF4 ADGRF5 AFF2 AKR1E2 ALDH1L1 ALOX5AP ALPG ALPP AMTN ANKRD1 ANKRD30B ANO9 ANOS1 ANXA1 APLNR APOD APOL1 APOL6 AQP9 ARHGEF35 ARHGEF5 ARL14 ARMCX1 ARSI ARSL ART3 ASB9 ASPA ATP1B4 B3GALT5 BCAN BHLHA15 BNIP5 BSPH1 BST2 BTBD17 BTC BTG4 C10orf53 C19orf18 C1orf210 C2CD2 C5orf46 C6orf132 CA10 CACNG2 CAPN6 CARD11 CARD16 CASP4 CAVIN2 CAVIN3 CCDC169 CCDC169-SOHLH2 CCK CCKBR CCL2 CCL20 CCL4 CCL7 CCL8 CCN2 CCN3 CCNA1 CCR4 CD300C CD300LB CD300LD CD44 CD69 CD79B CDC42EP5 CDC50B CDCP1 CDH11 CDH6 CDH8 CDKN1A CDSN CEACAM20 CELA2B CENPVL1 CENPVL2 CENPVL3 CFAP91 CFI CGA CHP2 CIMIP7 CLCA2 CLCN4 CLDN1 CLDN3 CLDN7 CLEC2L CLU CMPK2 CNKSR2 CNN1 CNR2 CNTN4 CNTNAP2 COL12A1 COL22A1 COL5A3 CPA4 CPA5 CPXM1 CR1 CRABP1 CSRP1 CTAGE15 CTAGE4 CTAGE8 CTNND2 CTSZ CUZD1 CX3CL1 CXCL10 CXCL11 CXCL8 CYP11A1 CYP4F11 CYP4F3 CYP7B1 CYSLTR2 DACT2 DCDC2 DDI1 DDX60 DDX60L DHRS2 DLX3 DMBT1 DMP1 DMRT1 DMRT2 DMRTA1 DNAH17 DNAI2 DPP10 DPYD DSEL DTX3L DUX4 DUXA ECE2 ECHDC3 EDIL3 ELSPBP1 ENAM EPCAM EPM2AIP1 EPPK1 EPYC ERAP2 ERVV-2 ESRP1 ETV5 ETV7 EVC2 EXOC3L2 FABP2 FADS6 FAM111A FAM111B FAM221A FAM9C FANCF FBXL7 FBXO39 FBXO47 FCRLA FGF1 FGF21 FLG FLG2 FLRT2 FOLR1 FRG2 FRG2B GABRB2 GABRE GABRQ GADD45G GAGE12D GALR1 GBGT1 GFY GGTLC2 GJB1 GLP2R GLYATL1 GLYATL1B GLYATL2 GOLT1A GPNMB GPR15LG GPR173 GPR50 GPRC5A GPX6 GRAMD2B GRB7 GREM1 GRIA3 GRM8 GSAP GSDMD GSTT2 GSTT2B GUCY1A2 GZMB H1-1 H2AC1 H2AC8 H2BC1 H2BC10 H2BC14 H2BC8 H3C11 H3C4 H3C8 H3Y1 H4C13 H4C6 HLA-DPB1 HLA-DRB5 HMSD HNF1B HORMAD2 HRCT1 HRH1 HRNR HSPA2 HSPB8 IFI16 IFI44 IFI44L IFI6 IFIH1 IFIT1 IFIT2 IFIT3 IFITM1 IFITM2 IFITM3 IGF2 IGFN1 IL11 IL20RA IL31RA IL32 IL40 IL7R INPP5D IRF6 IRF7 IRF9 ITGAX KCNA4 KCNK10 KCNK3 KCNN4 KCTD14 KCTD8 KHDRBS2 KIAA1210 KL KLF8 KLHDC7A KLHDC7B KLHDC9 KLHL4 KLK6 KRT15 KRT17 KRT19 KRT75 KRT8 KRT80 KRTAP19-5 KRTAP21-2 KRTAP5-2 LAD1 LAMB3 LCE1E LCK LCP1 LEFTY2 LGALS1 LGALS3BP LGALS7 LHFPL4 LILRB2 LINGO2 LIPH LOC100533997 LPA LPAR5 LRATD1 LRRC15 LRRC31 LRRC4C LUM LUZP2 LYPD5 MAGEB17 MAGEH1 MAL2 MAP2 MARCHF4 MC4R MCHR1 MCTP2 MEOX2 MEP1A MIA MMP10 MMP12 MMP13 MMP20 MOBP MPC1L MSMB MUC12 MUC19 MUC22 MX1 MX2 MXRA5 MYH7 MYMX MYO16 MYO18B MYO7A MYOM3 NALCN NALF1 NCMAP NECTIN4 NEFH NETO1 NEURL3 NEUROD4 NHLH2 NHLRC1 NLGN4X NLRP11 NLRP12 NLRP13 NLRP5 NMUR2 NNMT NPBWR1 NPR1 NPY4R NR2E1 NRG1 NRG3 NRK NTRK3 NWD2 NXPH2 OAS1 OAS2 OAS3 OASL OCIAD2 OOSP4B OPN1MW OPN1MW2 OPN5 OR2A1 OR2A42 OR2A7 OR51E2 OVOL1 P2RY6 P4HTM PAEP PAK3 PAPLN PARP12 PARP14 PARP9 PCDHAC1 PCDHAC2 PCDHB16 PCDHB5 PDGFB PDGFD PEG10 PEG3 PGLYRP4 PGR PHF11 PHYHIP PIEZO2 PKP3 PLA1A PLAAT2 PLEK2 PLP2 PLPP2 POTEG POTEH POU2AF3 POU4F3 PPP1R3C PPP2R2B PRAMEF8 PRSS3 PRSS50 PSG9 PSORS1C1 PTCHD4 PTN PTPRH RAB17 RAX RBP7 RFPL4A RFPL4AL1 RFPL4B RGL3 RGS8 RHAG RHOD RIGI RINL RIOX1 RSAD2 S100A16 S100A3 S100B S100Z SAMD9 SAMD9L SBK3 SCIN SCNN1G SCRT2 SDR16C5 SDR42E1 SEC14L6 SEMA5A SERPINA5 SERPINB10 SERPINB2 SERPINB8 SERPINB9 SERPINE1 SFN SGCA SH3TC1 SHISA9 SHROOM2 SIGLEC14 SIGLEC5 SKOR2 SLAMF1 SLAMF7 SLAMF9 SLC16A12 SLC16A5 SLC22A16 SLC22A3 SLC22A6 SLC2A14 SLC2A3 SLC30A2 SLC32A1 SLC35D2 SLC36A2 SLC4A1 SLC6A7 SLC7A4 SLC9A4 SLFN11 SLFN12 SLFN12L SLFN13 SLITRK4 SMCO1 SMPX SNX19 SOCS3 SOHLH2 SOST SOWAHB SOX11 SOX3 SP100 SP110 SP140 SPACA7 SPANXN3 SPANXN5 SPINK1 SPINT1 SPN SPRY4 ST14 STMN4 SULT1E1 SYT10 SYT11 SYT4 SYTL5 TAFA5 TASL TBXT TCEAL7 TCERG1L TCF15 TCIM TDRD1 TEX13B TFPI2 TGFBI TGM3 THBS2 TIE1 TINAGL1 TKTL1 TLR3 TLR4 TLX1 TMEM244 TMEM26 TMEM40 TMEM61 TMEM82 TNFRSF10A TNFRSF11B TNFRSF9 TNFSF10 TNFSF12 TNN TRANK1 TRIB2 TRIM22 TRIM34 TRIM40 TRIM43B TRIM48 TRIM49 TRIM49B TRIM49C TRIM49D1 TRIM5 TRIM55 TRIM61 TRIML1 TRIML2 TRPM8 TRPV5 TSBP1 TSPOAP1 TSTD1 UBASH3A ULBP1 UNC80 UNC93A USP26 USP29 VCX VCX3B VTCN1 VWA5A VWC2 WNT16 WNT8A WWC3 XAF1 YPEL4 ZFP3 ZFP82 ZFP92 ZIK1 ZIM2 ZNF135 ZNF154 ZNF208 ZNF229 ZNF253 ZNF257 ZNF329 ZNF331 ZNF334 ZNF347 ZNF418 ZNF43 ZNF439 ZNF486 ZNF491 ZNF525 ZNF528 ZNF534 ZNF541 ZNF544 ZNF558 ZNF560 ZNF578 ZNF600 ZNF610 ZNF625 ZNF667 ZNF671 ZNF677 ZNF682 ZNF69 ZNF705G ZNF718 ZNF723 ZNF730 ZNF808 ZNF813 ZNF85 ZNF878 ZNF880 ZNF93 ZSCAN18 ZSCAN4

Column: 13073_2023_1208_MOESM2_ESM.xlsx-Table_S9-Unnamed_9
Genes (700): ABCA8 ACSM4 ACSM5 ACTBL2 ACY3 ADAMTS16 ADAMTS8 ADCY2 ADGRF4 ADGRF5 ADGRG1 AFF2 AKR1E2 ALDH1L1 ALOX5AP ALPG ALPP AMTN ANKRD1 ANKRD30B ANOS1 ANXA1 APOBEC3A APOBEC3B APOBEC3H APOD APOE APOL6 ARC ARHGEF35 ARHGEF5 ARL14 ARMCX1 ARSD ARSI ARSL ART3 ASB9 ASPA ATP10A ATP1B4 AZGP1 B3GALT5 BCAN BHLHA15 BHLHE22 BNIP5 BST2 BTBD17 BTBD19 BTC BTG4 C12orf71 C19orf18 C1orf210 C2CD2 C3AR1 C5orf46 C6orf132 CA10 CACNG6 CAPN6 CARD11 CARD16 CASP4 CAVIN2 CAVIN3 CCDC169 CCDC169-SOHLH2 CCDC54 CCK CCKBR CCL2 CCL20 CCL4 CCL7 CCL8 CCN2 CCN3 CCNA1 CCR4 CD300C CD300E CD300LB CD300LD CD44 CD69 CDC42EP5 CDC50B CDCP1 CDH11 CDH6 CDH7 CDH8 CDKN1A CDKN2B CDSN CEACAM20 CENPVL1 CENPVL2 CENPVL3 CFAP91 CFC1B CFI CGA CHP2 CLCA2 CLCN4 CLDN1 CLDN3 CLDN7 CLEC2L CLEC9A CLNK CLU CMPK2 CNKSR2 CNN1 CNR2 CNTN4 CNTNAP2 COL12A1 COL22A1 COL2A1 COL5A3 CPA4 CPA5 CPXM1 CRABP1 CSH2 CSRP1 CTAGE15 CTAGE4 CTAGE6 CTAGE8 CTNND2 CTSZ CUZD1 CX3CL1 CXCL10 CXCL11 CXCL8 CYBA CYP11A1 CYP4F11 CYP4F3 CYP7B1 CYSLTR2 DACT2 DCDC2 DCX DDI1 DDX60 DDX60L DHRS2 DMBT1 DMP1 DMRT1 DMRT2 DMRTA1 DNAH17 DNAI2 DPP10 DPYD DSEL DTX3L DTX4 DUX4 DUXA ECE2 ECHDC3 EDIL3 ELSPBP1 ENAM EPCAM EPM2AIP1 EPPK1 EPYC ERAP2 ERVV-1 ERVV-2 ESRP1 ETV5 ETV7 EXOC3L2 FADS6 FAM111A FAM111B FAM221A FAM9B FAM9C FANCF FAP FBXL7 FBXO39 FCRL5 FCRLA FEZF1 FGF1 FLG FLG2 FLRT2 FOLR1 FRG2 FRG2B GABRB2 GABRE GABRQ GADD45B GADD45G GAGE12D GALR1 GBGT1 GDF15 GFY GJB1 GLP2R GLYATL1 GLYATL1B GLYATL2 GNG14 GOLT1A GPNMB GPR132 GPR15LG GPR173 GPR174 GPR50 GPRC5A GPX6 GRAMD2B GRB7 GRIA1 GRIA3 GRM8 GSAP GSDMD GSTT2 GSTT2B GUCY1A2 GZMB H1-1 H2AC1 H2AC8 H2BC1 H2BC10 H2BC14 H2BC8 H3C11 H3C4 H3C8 H3Y1 H4C13 H4C6 HAPLN1 HAPLN4 HES2 HLA-DPB1 HLA-DRB5 HMSD HNF1B HNMT HNRNPCL1 HORMAD2 HRCT1 HRG HRH1 HRNR HSD17B3 HSPA2 HSPB8 IER3 IFI16 IFI44 IFI44L IFI6 IFIH1 IFIT1 IFIT2 IFIT3 IFITM1 IFITM2 IFITM3 IGFN1 IL11 IL20RA IL31RA IL32 IL40 IL7R INPP5D IRF4 IRF6 IRF7 IRF9 ITGAX KCNA4 KCNK3 KCNN4 KCTD14 KCTD8 KDF1 KHDRBS2 KIAA1210 KL KLF8 KLHDC7A KLHDC9 KLHL4 KLK6 KLK9 KRT15 KRT17 KRT19 KRT6A KRT75 KRT8 KRT80 KRTAP10-4 KRTAP19-5 KRTAP21-2 KRTAP3-2 KRTAP5-1 KRTAP5-2 LAD1 LAMB3 LCE1E LCK LCP1 LEFTY2 LGALS1 LGALS3BP LGALS7 LHFPL1 LHFPL4 LILRA5 LILRB2 LINGO2 LIPH LOC100533997 LPA LRATD1 LRG1 LRRC15 LRRC31 LRRC38 LRRC4C LUM LUZP2 LYPD5 MAGEB17 MAGEH1 MAL2 MAP1LC3C MAP2 MAPK13 MARCO MC4R MCHR1 MCTP2 MEOX2 MEP1A MFAP2 MIA MMP10 MMP12 MMP13 MMP20 MPC1L MUC12 MUC19 MUC22 MX1 MX2 MXRA5 MYH7 MYL10 MYMX MYO16 MYO7A MYOM3 NALCN NALF1 NECTIN4 NEFH NETO1 NEURL3 NHLH2 NHLRC1 NLGN4X NLRP11 NLRP12 NLRP13 NLRP4 NLRP5 NLRP7 NLRP8 NMUR2 NNMT NPBWR1 NPR1 NPY NR2E1 NRG1 NRG3 NRK NWD1 NXPH2 OAS1 OAS2 OAS3 OASL OCIAD2 OPN1LW OPN1MW OPN1MW2 OPN5 OR1L6 OR2A1 OR2A42 OR2A7 P2RY6 P4HTM PADI1 PADI3 PAEP PAK3 PAPLN PARP12 PARP14 PARP9 PCDHAC1 PCDHAC2 PCDHB11 PCDHB2 PCDHB5 PCDHGA1 PCDHGA2 PCDHGA3 PCK1 PDGFB PDGFD PDYN PEG10 PEG3 PENK PGR PHF11 PHLDA2 PHYHIP PIEZO2 PKP3 PLA1A PLAAT2 PLEK2 PLP2 PLPP2 PNMA8B POTEG POTEH POU2AF3 POU4F3 PPP1R3C PPP2R2B PRAMEF8 PRB4 PSG4 PSG9 PTCHD4 PTGER4 PTN PTPN6 PTPRH RAB17 RASSF10 RAX RBM24 RBP5 RBP7 RFPL4A RFPL4AL1 RFPL4B RGL3 RGS8 RHAG RHOD RIGI RINL RIOX1 RPRM RSAD2 RXFP2 S100A14 S100A16 S100A3 S100B SAGE1 SAMD9 SAMD9L SBK2 SBK3 SCIN SCNN1G SCRT2 SDR16C5 SDR42E1 SEC14L6 SEMA5A SERPINA5 SERPINB10 SERPINB11 SERPINB2 SERPINB8 SERPINB9 SERPINE1 SFN SGCA SH3TC1 SHFL SHROOM2 SIGLEC14 SIGLEC5 SKOR2 SLAMF7 SLAMF9 SLC16A12 SLC16A5 SLC17A1 SLC22A3 SLC2A14 SLC2A3 SLC32A1 SLC35D2 SLC36A2 SLC4A1 SLC6A7 SLC9A4 SLFN11 SLFN12 SLFN12L SLFN13 SLITRK4 SMPX SMTNL1 SNX19 SOCS3 SOHLH2 SOST SOWAHB SOX11 SOX3 SP100 SP110 SP140 SP5 SPACA7 SPAG11B SPANXN3 SPANXN5 SPARC SPINK1 SPINT1 SPN SPRY4 ST14 STMN4 SULT1E1 SYT10 SYT11 SYT4 SYT5 SYTL5 TAFA5 TASL TBX10 TBXT TCEAL6 TCEAL7 TCERG1L TCF15 TCIM TCN2 TDRD1 TEX13B TFPI2 TGFBI TGM3 THBS2 TIE1 TINAGL1 TKTL1 TLR3 TLR4 TLX1 TMBIM1 TMEM244 TMEM26 TMEM40 TMEM61 TMEM82 TMSB4X TNFRSF10A TNFRSF11B TNFRSF9 TNFSF10 TNFSF12 TNFSF15 TNN TRANK1 TRIB2 TRIM22 TRIM34 TRIM40 TRIM43 TRIM43B TRIM49 TRIM49B TRIM49C TRIM49D1 TRIM5 TRIM55 TRIM61 TRIML1 TRIML2 TRPM8 TRPV2 TRPV5 TSPOAP1 TSTD1 UBASH3A ULBP1 UNC80 UNC93A UPK1A USP17L22 USP26 USP29 VCX VCX3B VN1R1 VWA5A VWC2 WNT16 WNT8A WWC3 XAF1 YPEL4 ZC3H11D ZFP82 ZFP92 ZIK1 ZIM2 ZNF135 ZNF208 ZNF229 ZNF253 ZNF256 ZNF257 ZNF329 ZNF331 ZNF334 ZNF347 ZNF415 ZNF418 ZNF43 ZNF439 ZNF486 ZNF491 ZNF525 ZNF528 ZNF534 ZNF544 ZNF558 ZNF560 ZNF578 ZNF582 ZNF600 ZNF610 ZNF625 ZNF667 ZNF671 ZNF677 ZNF682 ZNF69 ZNF718 ZNF723 ZNF730 ZNF732 ZNF737 ZNF772 ZNF808 ZNF813 ZNF836 ZNF85 ZNF878 ZNF880 ZNF90 ZNF93 ZSCAN18 ZSCAN4

Column: 13073_2023_1208_MOESM2_ESM.xlsx-Table_S11-Unnamed_9
Genes (686): A2M AADACL2 ABCB6 ABCD4 ABRAXAS1 ACAA2 ACBD7 ACTB ACTBL2 ACTN3 ACTN4 ACYP2 ADAMTS1 ADCY9 ADGRG6 AFG1L AFTPH AGFG2 AGRN AKT2 ALKBH6 AMACR ANAPC11 ANKRD11 ANXA1 ANXA3 AP5Z1 APOE APOL2 APPL2 ARFGAP3 ARFGEF3 ARG1 ARHGAP44 ARL13B ARVCF ATAD5 ATG13 ATP11A ATP6V0C AXIN1 AZGP1 B2M BANF1 BANP BASP1 BCCIP BECN1 BLTP3B BLVRB BOP1 BPIFA3 BRI3 BSCL2 BTF3 BUD13 C19orf12 C19orf47 C1orf159 C6orf47 C8orf82 C9orf72 CA5B CADM4 CALML5 CAMK4 CAP2 CAPN15 CARMIL2 CASC3 CAV1 CAV2 CBR3 CCDC174 CCDC8 CCDC92 CCNL2 CCNY CD44 CD58 CDAN1 CDC37 CDC42EP3 CDC50A CDCA3 CDKN1A CDT1 CECR2 CELF2 CEMIP2 CENPV CEP76 CHKA CHMP1B CHMP4A CHMP4C CKM CLCN5 CLDN7 CLINT1 CMPK2 CNDP2 CNIH1 COBL COP1 CPE CRAT CREBRF CRIP2 CRMP1 CSRP1 CSTA CTSV CTSZ CWF19L2 CXCR4 CYB5B CYBA CYBRD1 CYP11B2 CYP2S1 CYP4X1 DCAF12 DCBLD2 DDIT4 DDX46 DDX60 DENND5B DHRS1 DHRS2 DHX32 DMWD DMXL2 DNAJC6 DNM3 DNTTIP2 DOCK4 DOCK5 DPP8 DPY19L3 DPYSL2 DRAM2 DSG1 DTX3L DUSP9 DUT E2F6 EDIL3 EEF1D EFHD2 EIF2AK2 EIF2AK3 EIF4E3 ENAH ENO2 ENO3 ENOSF1 EPB41L3 EPCAM EPPK1 EPS8L2 ERAP1 ERAP2 ERF ERICH5 ERMP1 ERN1 ERVK3-1 ESRP2 EVI5L FADS2 FAHD2B FAM184B FAM219A FAM53C FAM89A FANCG FARP1 FARP2 FAS FBRSL1 FBXL19 FBXO17 FBXO2 FBXO22 FBXO44 FCHSD2 FEM1A FKBP11 FKBP1B FKBP9 FLG2 FLNC FLYWCH1 FN1 FOXO3 FOXP4 FUT8 GALNT3 GARRE1 GART GEN1 GK GKAP1 GMPR GORASP1 GPATCH4 GPR155 GPR50 GPRC5A GRAMD1A GSE1 GTPBP2 GUCY1B1 H1-1 H1-2 H1-3 H1-4 H2BC26 HAGH HDHD2 HELZ2 HERC5 HERPUD1 HERPUD2 HID1 HIGD2A HLA-A HLA-B HLA-C HLA-E HLA-G HMGCS1 HMGN4 HMOX1 HNRNPC HOMER2 HOOK2 HOXA10 HSPA8 IDI1 IFI16 IFI35 IFI44 IFIH1 IFIT1 IFIT2 IFIT3 IFIT5 IFITM3 IFT122 IFT38 IFT43 IFT46 IGFBP2 IGFBP7 IL17RA IMMT IRF6 IRF7 IRGQ IRS2 IRS4 ISG15 ISG20 ISYNA1 ITFG2 ITGA6 ITGA7 ITIH2 ITIH3 KANK1 KANSL1 KANSL2 KAT5 KBTBD11 KCTD12 KCTD17 KIF13B KIFC1 KLC3 KLHDC2 KLHL18 KLRG2 KPLCE KRI1 KRT1 KRT10 KRT16 KRT19 KRT2 KRT20 KRT31 KRT33B KRT34 KRT5 KRT6B KRT8 KRT80 KRT84 KRT85 KRT9 KSR1 KYAT1 LAGE3 LAMA5 LAMB2 LAMTOR5 LARP6 LCA5L LGALS1 LGALS3 LGALS3BP LGALS7 LIMD2 LIN7B LIX1L LMBRD2 LMCD1 LOXHD1 LPAR1 LSM14A LSR LSS LYAR LYST MACF1 MACROH2A1 MAGED2 MAGED4 MALT1 MAOA MAP1LC3A MAP2 MAP3K6 MAPDA MAPK7 MAPKAP1 MASTL MAVS MB21D2 MBP MCOLN1 MDK MED29 MED31 MEGF8 MFSD6 MGMT MGST1 MICAL1 MICB MID1 MID1IP1 MIEN1 MIER3 MIMS2 MIS18A MLH1 MLLT3 MLXIP MMGT1 MMP15 MOB3A MT-CO3 MTCL2 MUS81 MX1 MXRA7 MYADM MYH1 MYH4 MYO10 MZT2A NAGA NAPRT NARF NAT10 NBEA NCAM1 NCOA1 NDFIP1 NDUFV3 NECTIN2 NECTIN3 NFATC1 NFIC NFYB NGDN NHSL1 NIBAN1 NIP7 NIPA2 NIPSNAP1 NKAPD1 NOP2 NPM1 NPTX1 NQO1 NR2F6 NRP1 NSA2 NSD3 NUBP1 NUCLEOLIN NXT1 OAS2 OAS3 OCIAD2 OFD1 OGFR OLFM1 OMA1 OPTN OTUB2 P2RX4 P3H3 PAG1 PAIP1 PAIP2 PAK4 PAM PAN2 PAPSS2 PARP12 PARP14 PARP2 PARP9 PCNX3 PDE5A PDIA3 PEG10 PEX11G PEX26 PEX6 PGAP2 PGAP4 PHACTR2 PHKB PHLDB3 PHRF1 PIGN PIGO PIGQ PIK3CB PIP PKDREJ PLCB1 PLD3 PLEKHF2 PLP2 PLPP6 PLSCR1 PLXDC2 PLXNB2 PMAIP1 PML PMS2 PNMA2 PNMA8A PNPLA4 POLK POM121C POMGNT1 POP5 POTEI PPL PPP1R14A PPP1R14C PRELP PRKD2 PRKRIP1 PRSS1 PSIP1 PSMD5 PTMS PTOV1 PUF60 PWP1 PYURF PZP RAB11FIP2 RAB27B RAB38 RAB4B RABL6 RADIL RALBP1 RAP1B RAP1GDS1 RAP2B RAPGEF1 RASA2 RASSF2 RBL1 RBM19 RBM23 RBM28 RBM47 RBP7 RBPMS2 RCCD1 RFTN1 RHEBL1 RIGI RNASEL RNF10 RNF115 RNF146 RNF150 RNF213 RNF31 RNFT1 ROR1 RRAGB RRP36 RRP8 RSAD1 RSL1D1 RTL8C RTTN RYBP S100A11 S100A7 SACK1H SAMD4B SAMD9 SARS2 SCARF2 SCD5 SCIN SCML1 SDK1 SDSL SERPINB12 SERPINB3 SERPINB6 SERPINB9 SESN3 SF1 SH3GL2 SH3RF1 SHKBP1 SHROOM2 SIK3 SIPA1L2 SIRAL2 SIRPA SIRT2 SLC16A13 SLC16A2 SLC16A7 SLC25A26 SLC25A33 SLC27A3 SLC29A2 SLC2A13 SLC35E1 SLC38A10 SLC39A11 SLC39A7 SLC45A1 SLC46A1 SLC71A2 SLC9A1 SLFN11 SLFN5 SMIM11 SMIM15 SMPD4 SNX14 SNX19 SNX25 SORL1 SOX9 SPG11 SPINT1 SPINT2 SPIRE1 SQOR SRR SSH3 STARD3NL STARD4 STAT1 STAT2 STAT3 STAT6 STING1 STRADA SULT1A1 SYCP1 SYK SYTL4 TACC2 TAF10 TANK TAP1 TAP2 TAPBP TBC1D17 TBC1D22B TBCB TDRD7 TECPR1 TEDC1 TF TGFB1 TGM3 TIMM10 TIMM8B TLE5 TM2D1 TM7SF2 TMEM128 TMEM131L TMEM163 TMEM184C TMEM63B TMPRSS2 TMSB10 TMUB2 TNFAIP8 TNFRSF10D TOP2A TOP2B TOR2A TPBG TPM2 TRADD TRAPPC6A TRIM14 TRIM2 TRIM21 TRIM22 TRIM25 TRIM33 TRIM5 TSLIG3C TSPAN14 TSPYL2 TTN TUBB2B TUSC1 TWSG1 TXNIP UAP1L1 UBA2 UBE2D3 UBE2E2 UBE2L6 UBXN2A UBXN6 UCHL1 UCHL5 UCK1 UGGT2 UNC45A USP18 UST UTP3 VLDLR VPS54 VTN WDR24 WDR62 WDR83 WDTC1 WIPI1 WNK3 YIPF1 ZBTB2 ZC3H12D ZCCHC17 ZCCHC2 ZCCHC9 ZFAND2B ZFAND3 ZFYVE9 ZG16B ZNF362 ZNF414 ZNF428 ZNF444 ZNRF2 ZSWIM8
